Source: Rummagene, which extracts columns of genes from supplementary tables. Genes are given as human symbols even where the study used another organism, and not in the table's order.

Genes (12): NOD2, LIG1, HAVCR1, PLCG1, NFKB2, KMT2A, ADCY7, DSG4, SERPINB9, DROSHA, TSPAN32, LBP
Column: v2.xml-Table_2-Gene

Paper: PMC7567683
